Paper: PMC8868093
Source: Rummagene, which extracts columns of genes from supplementary tables. Genes are given as human symbols even where the study used another organism, and not in the table's order.

Column: antioxidants-11-00243.nxml--mRNA_Probe
Caption: MA, USA; A25742 was utilized for quantitative PCR with the primer sequences listed in **Table 1**  Primer sequences utilized for RT-qPCRNFE2L2HMOX1NQO1TXNRPLP0
Genes (5): HMOX1, NFE2L2, NQO1, RPLP0, TXN
